Paper: PMC4386834
Source: Rummagene, which extracts columns of genes from supplementary tables. Genes are given as human symbols even where the study used another organism, and not in the table's order.

Column: v1.xml-Table_1-Gene
Genes (12): AP3B1, ASXL2, CFHR5, CLPTM1, CORO1A, FANCD2, LIG4, NCF2, NLRP7, RBBP8, STAT2, STAT5A
